Source: Rummagene, which extracts columns of genes from supplementary tables. Genes are given as human symbols even where the study used another organism, and not in the table's order.

Genes (9): CD40, PTPRC, CSF1R, CD68, CD86, MRC1, CD163, CD80, CD14
Column: v1.xml-Table_4-Antibody

Paper: PMC7963404
